Paper: PMC8354858
Source: Rummagene, which extracts columns of genes from supplementary tables. Genes are given as human symbols even where the study used another organism, and not in the table's order.

Column: 41436_2021_Article_1159.nxml--Gene
Caption: identification of novel gene–disease associations based on 38 patients with variants in six genes: BLOC**1**  Variants from six novel gene–disease associationsBLOC1S1IPO8MMP15PLK1RAP1GDS1ZNF699
Genes (6): BLOC1S1 IPO8 MMP15 PLK1 RAP1GDS1 ZNF699

Column: 41436_2021_1159_MOESM2_ESM.xlsx-Homozygous_variants-Supplementary_Table_1_Homozygous_variants_and_associated_patient_phenotypes
Caption: (and no OMIM associated phenotypes). Our current data provides further evidence supporting confirmation of 3**1**  Supplementary Table1_2
Genes (12): APC2 CAP2 EIF3F IFT57 ITFG2 LGI3 NEK10 NRAP PAPPA2 PPP1R13L WIPI2 ZNF526

Column: 41436_2021_1159_MOESM2_ESM.xlsx-Heterozygous_variants-Supplementary_Table_2_Heterozygous_variants_and_associated_patient_phenotypes
Caption: (and no OMIM associated phenotypes). Our current data provides further evidence supporting confirmation of 3**1**  Supplementary Table1_2
Genes (18): AFF3 BCORL1 CHD6 CNOT1 CTR9 DMXL1 FRYL KLF7 MYCBP2 NRXN2 PHF21A RAB11A RALA SPEN TAF4 TANC2 ZNF292 ZNF462
